Paper: PMC12332073
Gene lists read by software from the paper's tables and supplementary files (Rummagene). Names were converted to human gene symbols, whatever the organism studied; row order is not kept.

Column: 41598_2025_14342_MOESM2_ESM.xlsx-Correlation_value-Table_S3_The_correlation_between_ITGAV_and_ICP_genes_MMR_genes; 41598_2025_14342_MOESM2_ESM.xlsx-p_value-Unnamed_0
Genes (13): CD274 CTLA4 EPCAM HAVCR2 LAG3 MLH1 MSH2 MSH6 PDCD1 PDCD1LG2 PMS2 SIGLEC15 TIGIT

Column: 41598_2025_14342_MOESM3_ESM.xlsx-Sheet_1-Table_S3_The_DEGs_between_high_and_low_ITGAV_expression_groups_in_TCGA-STAD_n_375
Genes (740): A2ML1 ABCA9 ABCC9 ABI3BP ACTG2 ACTL8 ACTL9 ADAM33 ADAMTS12 ADAMTS16 ADAMTS2 ADAMTS8 ADCY2 ADCYAP1 ADCYAP1R1 ADGRB3 ADH7 ADIG ADIPOQ AFP AGTR1 AGTR2 AGXT2 AHSG AKAP12 AKAP6 AKR1C4 AKR1C8 AKT3 ALB ALDH1A2 ALOX12B ALOX15 AMBN AMELY ANGPTL1 ANGPTL2 ANK2 ANKRD30B ANOS1 ANTXR1 AOX1 APCDD1L APOA1 APOA2 APOA5 APOC3 APOH AQP12A ARSF ASB5 ASCL2 ASGR1 ASIC2 ASPN ATP12A ATP1A2 ATP4A ATP4B AVP BANF2 BCHE BEX1 BMP3 BNC2 BNIPL BPIFA1 BPIFA2 BPIFB3 C17orf78 C19orf81 C1QL2 C22orf42 C3orf85 C7 C7orf33 C8A C8B C8orf88 C9orf57 CA1 CA4 CA6 CA9 CACNA1C CACNA1H CACNA2D1 CADM2 CALB1 CALCA CALD1 CALML3 CAPN14 CAPNS2 CARTPT CASQ2 CBLIF CCDC136 CCDC175 CCDC190 CCDC196 CCKAR CCL25 CCN4 CCNE1 CD109 CD163 CD300E CD5L CDH12 CDH19 CDH22 CDH9 CDHR1 CEL CELA2A CER1 CERS3 CFHR2 CFL2 CHP2 CHRDL2 CHRM1 CHRM2 CHRNA3 CILP CITED1 CLCA2 CLCA4 CLDN17 CLDN6 CLEC2A CLMP CLPS CLPSL2 CLVS2 CNDP1 CNFN CNGA3 CNKSR2 CNN1 CNTFR COL12A1 COL14A1 COL24A1 COL2A1 COL3A1 COL5A2 COL6A3 COL7A1 COL8A1 COL9A3 COX7B2 CPA1 CPA2 CPED1 CPXM2 CRABP1 CRCT1 CRH CRNN CSMD3 CSTA CT45A1 CTAG1A CTAG1B CTNNA3 CTRB1 CTRB2 CTRC CWH43 CYP17A1 CYP1B1 CYP2B6 CYP3A4 CYP4A22 CYP4B1 CYP7A1 CYSRT1 DAPL1 DCAF8L1 DCAF8L2 DCLK1 DDR2 DDX25 DEFB1 DEFB121 DEFB123 DEFB4A DES DGKI DHRS2 DIXDC1 DKK2 DLK1 DLX1 DMD DPEP1 DPP6 DPPA2 DPPA3 DPYSL3 DSG1 DSG3 DUOXA1 DUSP15 DYNAP ECRG4 EDDM3B EGF ELF5 ENHO EPHA3 EPHA6 EPHA7 ERBB2 ERICH4 EVX1 EZHIP F13B F2 F7 FABP12 FABP4 FADS6 FAM131C FAM3B FAM9A FAM9C FAP FAT2 FAT3 FAT4 FBN1 FBXO32 FCAR FERMT2 FETUB FGA FGF10 FGF2 FGF5 FGF7 FGG FHL1 FILIP1 FITM1 FLNA FLNC FN1 FNDC1 FOXE1 FOXN1 FOXP2 FRRS1L FTHL17 GABRA4 GABRB1 GAGE1 GALNT13 GALNT15 GAS1 GBP6 GC GCM1 GFI1B GFPT2 GGT6 GH2 GHR GIMD1 GJB6 GLI3 GLIPR1 GPM6A GPR15LG GPRC6A GRB7 GREM1 GRIK3 GRPR GRXCR1 GSDMA GSTA2 GSTA3 GSTA5 GTSF1 GUCA2A GUCY1A1 GXYLT2 GYS2 H4C1 HAND2 HAO1 HDGFL1 HEPHL1 HHLA1 HMCN1 HS3ST4 HS6ST3 HSD3B1 HSD3B2 HSPB3 HSPB6 HSPB7 HTN1 HTR2A HTR3B HTR4 IGDCC3 IGF1 IGFL1 IGFN1 IGSF23 IL17C IL31RA IL36A IL36B IL36G IL36RN IL38 IL6 IRAG1 IRX3 IRX4 IRX6 ISM2 ITGAV ITIH2 ITLN1 ITLN2 IVL JAM3 JPH2 KCNA1 KCNB1 KCND2 KCNJ4 KCNK16 KCNMA1 KERA KIRREL2 KISS1 KLHL4 KLK1 KLK13 KLK4 KLK5 KPRP KRT12 KRT13 KRT14 KRT16 KRT2 KRT20 KRT23 KRT24 KRT26 KRT32 KRT33A KRT35 KRT37 KRT38 KRT4 KRT40 KRT5 KRT6A KRT6B KRT6C KRT75 KRT78 KRTAP1-3 KRTAP1-4 KRTAP17-1 KRTAP27-1 KRTAP3-1 KRTAP3-2 KRTAP3-3 KRTAP4-16 KRTAP5-5 KRTAP9-1 KRTAP9-4 KRTDAP LAMA2 LCE1B LCE1C LCE3D LCE3E LCN15 LCN2 LDB3 LGALS14 LGALS7 LGI2 LGR5 LIN28B LIPC LIPF LMO1 LMOD1 LRIT2 LRRTM1 LY6D LY6G6F-LY6G6D LY6K LYPD2 LYVE1 LYZL2 MAB21L2 MAB21L3 MAB21L4 MAGEA11 MAGEA4 MAGEB1 MAGEB6 MAGEC1 MAGEC2 MAGEL2 MAJIN MAL MAMDC2 MAP1B MEDAG MEP1B MESP1 METTL24 MIEN1 MIOX MKX MLNR MLXIPL MMP16 MMP20 MMP8 MORN5 MPDZ MROH2A MS4A18 MSI1 MSRB3 MT1G MT1H MUC15 MUC21 MUC22 MYBPHL MYH11 MYH4 MYLK MYOCD NAT8 NBPF4 NCAM2 NCCRP1 NECAB1 NEGR1 NEXMIF NEXN NHLH2 NHSL2 NIBAN1 NKX2-1 NKX2-5 NKX3-2 NLRP6 NOS2 NOTUM NOX1 NPAS4 NPTX1 NRK NRXN3 NTS OBP2B OGN OMD OPRPN OR10Q1 OR10W1 OR2T8 OR51B5 OR51I1 OR5AU1 OR5BS1 OR6N1 OR8J1 ORM1 ORM2 OTOP2 OTOP3 PABPC4L PADI1 PADI3 PAGE2 PAGE5 PAH PALLD PAX2 PAX7 PCDH10 PCDH9 PCDHA12 PCDHA13 PCSK1N PDE3A PDE7B PDZRN4 PEG10 PGA3 PGA4 PGA5 PGAP3 PGLYRP3 PGLYRP4 PGM5 PGR PHGR1 PHLDB2 PI15 PI3 PKLR PLA2G1B PLA2G2E PLIN4 PLN PLP1 PLPPR1 PLXDC2 PMFBP1 PNLDC1 PNLIP PNLIPRP3 PNMA6E PNMT POPDC1 POPDC2 POSTN POTEH POU5F1B PPP1R12B PPP1R1B PRAMEF12 PRAP1 PRELP PRG4 PRICKLE2 PRKD1 PRKG1 PRLHR PRR20G PRR9 PRSS1 PRSS27 PRUNE2 PSD PTGFR PTGIS PTX3 RAB23 RASSF8 RBFOX3 RBM24 RBP2 RDH12 REEP6 REG1A REG3A REG3G RGMA RGN RHCG RHOXF2 RHOXF2B RIMS1 RNF150 RNF225 RPTN RTL3 RYR3 S100A2 S100A7 S100A7A S100A8 S100A9 SACK1C SAXO5 SBSN SCGB1A1 SCGB3A2 SCN7A SCNN1B SCRG1 SCYGR6 SDR9C7 SERPINA10 SERPINA11 SERPINA6 SERPINA7 SERPINA9 SERPINB11 SERPINB12 SERPINB13 SERPINB3 SERPINB7 SERPINE1 SERTM1 SERTM2 SFRP1 SFTA2 SGCD SHC4 SHISAL1 SLC13A2 SLC13A5 SLC16A11 SLC17A1 SLC17A2 SLC18A3 SLC22A11 SLC2A2 SLC2A4 SLC30A2 SLC38A3 SLC38A8 SLC39A2 SLC39A5 SLC5A7 SLC6A11 SLC6A18 SLC6A4 SLC8A1 SLC8A2 SLIT2 SLURP1 SMLR1 SMPX SMYD1 SOAT2 SORBS1 SORCS1 SP9 SPARCL1 SPDYC SPINK7 SPINK8 SPMIP6 SPO11 SPRR1A SPRR2A SPRR2B SPRR2D SPRR2E SPRR2F SPRR2G SPRR3 SPRR5 SRY SSX1 ST6GALNAC5 STATH STON1 STUM SULF1 SULT2A1 SULT2B1 SUPT20HL1 SVEP1 SYCN SYNC SYNM SYNPO2 SYT4 TACR2 TBL1Y TCAP TCL1B TDRD12 TF TGM1 TGM3 TGM5 TGM7 THBS1 THBS2 THBS4 TLR8 TMEM145 TMEM247 TMEM252 TMEM40 TMEM82 TMPRSS11A TMPRSS11B TMPRSS11D TMPRSS11E TMPRSS11F TNC TNS1 TRARG1 TRIM43B TRIM50 TRIM71 TRPC4 TTR TUBA3C TYRP1 UCN2 UCN3 UGT1A7 UGT2B10 UMOD UPK1A UPK2 UPK3A UPK3B URAD USH1G VCAN VCX2 VCX3A VCX3B VGLL3 VIP VSTM4 VTN WFDC10A WFDC5 WFDC9 WIF1 WNT9A XAGE2 XPNPEP2 YBX2 ZEB1 ZFHX4 ZFPM2 ZG16 ZNF560 ZNF723 ZNF729

Column: 41598_2025_14342_MOESM4_ESM.xlsx-Sheet_1-Table_S4_The_top_100_co-expressed_genes_positively_correlated_with_ITGAV_expression_in_TCGA-STAD_n_375
Genes (100): ABCC9 ACTG2 ADAMTS16 ADCY2 ADIPOQ ALDH1A2 ANGPTL1 ASB5 ATP1A2 BCHE BMP3 BNC2 C8orf88 CALCA CARTPT CASQ2 CCDC190 CCKAR CCN4 CHRM2 CHRNA3 CILP CLMP CLVS2 CNKSR2 CNN1 COL8A1 CPED1 CTNNA3 DDR2 DES DGKI DPP6 EPHA3 EPHA7 FABP4 FAP FAT3 FBN1 FGF10 FGF2 FGF5 FILIP1 FLNC FNDC1 FRRS1L GALNT13 GRPR HSPB3 HSPB6 HSPB7 IGFN1 KCNA1 KCNMA1 KERA KLHL4 LDB3 LMO1 MAB21L2 METTL24 MLNR MORN5 MSRB3 MYH11 MYLK MYOCD NKX2-5 NKX3-2 NPTX1 NRK PCDH10 PCDH9 PDZRN4 PGR PI15 PLIN4 PLN POPDC1 POPDC2 PPP1R12B PRG4 PRUNE2 SCN7A SCRG1 SERPINE1 SERTM2 SGCD SHISAL1 SLC5A7 SLIT2 SMPX SMYD1 SYNM SYNPO2 SYT4 TACR2 TMEM252 TNC TRPC4 VIP

Column: 41598_2025_14342_MOESM5_ESM.xlsx-string_interactions_short_ABC-Table_S5_The_STRING_database_interactions_of_top_10_hub_genes_of_ITGAV_in_GC
Genes (10): ACTC1 CSRP3 LDB3 MYH7 MYL3 SCN5A TCAP TNNI3 TNNT2 TPM1

Column: 41598_2025_14342_MOESM5_ESM.xlsx-string_interactions_short_ABC-Unnamed_1
Genes (65): ACTG2 ACTN2 BAG3 CASQ2 CAV3 CNN1 COL1A1 CSRP3 DMD DSG2 DTNA FBN1 FLNC HAND2 HSPB7 JPH2 LDB3 MYBPC3 MYH11 MYH6 MYH7 MYL2 MYL3 MYL4 MYL7 MYL9 MYLK MYOCD MYOT MYOZ1 MYOZ2 MYPN NEXN NKX2-5 NPPA NPPB NRAP PDLIM3 PKP2 PLEC PLN POSTN RBM20 RYR2 SCN5A SCN7A SGCA SGCD SMPX SMTN SMYD1 SRL TAGLN TBX5 TCAP TLN1 TMEM43 TNNI3 TNNT2 TPM1 TPM2 TRPC4 TTN VCL VWF
